Gene lists read by software from the paper's tables and supplementary files (Rummagene). Names were converted to human gene symbols, whatever the organism studied; row order is not kept.

Genes (48): SNCA WWTR1 SFRP2 SERPINF1 LGALS3 ANGPT1 PPP3CB EZR CARD8 CDK5 CDK5R1 TGFB2 BDNF PTPN3 TNFRSF11B FGF2 YWHAH GJA1 CNR1 CD44 TGIF1 PAK1 VIM HSPB1 NOTCH2 DUSP1 CXCR4 MAP2K1 BCL2 TXNIP NUPR1 LTF RASGRP1 UNC5D CAPN2 YAP1 SPARC MAP2K4 SOX9 ANXA1 MOAP1 ID3 STEAP3 ANXA2 ITGB4 TLR4 RNF41 EGFR
Column: 41598_2024_75377_MOESM1_ESM.xlsx-Sheet1-Gene_Symbol

Genes (30): TGIF1 LGALS3 WWTR1 RASGRP1 PPP3CB YWHAH SPARC TNFRSF11B PAK1 DUSP1 ITGB4 CDK5R1 CNR1 MAP2K1 CDK5 CD44 MAP2K4 LTF NUPR1 RNF41 SOX9 STEAP3 ANGPT1 NOTCH2 ANXA2 ID3 VIM MOAP1 CXCR4 ANXA1
Column: 41598_2024_75377_MOESM2_ESM.xlsx-Sheet1-Gene_Symbol

Paper: PMC11470079
